Paper: PMC4425892
Gene lists read by software from the paper's tables and supplementary files (Rummagene). Names were converted to human gene symbols, whatever the organism studied; row order is not kept.

Column: 13287_2015_54_MOESM1_ESM.docx-0-Gene
Genes (39): TP73, GNAS, INS, RTL1, IGF2, ATP10A, MKRN3, MEST, PHLDA2, SLC67A1, PEG3, CPA4, DLK1, PPP1R9A, DIO3, L3MBTL1, OSBPL5, PLAGL1, KCNQ1, LRRTM1, DLGAP2, KLF14, UBE3A, HBZ, NNAT, FRRS1L, PEG10, ZNF597, MAGEL2, TFPI2, KCNK9, SGCE, CALCR, PRIM2, NDN, NAP1L5, CDKN1C, SNRPN, NLRP2
